Gene lists read by software from the paper's tables and supplementary files (Rummagene). Names were converted to human gene symbols, whatever the organism studied; row order is not kept.

Genes (6): ADH1B, APEX1, CAT, ERF, PDC, SOD1
Column: v1.xml-Table_2-Gene

Paper: PMC13766144
